Paper: PMC5760630
Gene lists read by software from the paper's tables and supplementary files (Rummagene). Names were converted to human gene symbols, whatever the organism studied; row order is not kept.

Column: 41467_2017_2489_MOESM6_ESM.xlsx-consensus_stringent_hubs-Supplementary_Data_3_List_of_the_10_nodes_with_the_highest_number_of_significant_outgoing_links_hub_nodes
Caption: approach on real data, we use one of the largest publicly available transcriptome data sets**3**  Supplementary Data 3
Genes (7): ATXN7, LRP1, NFATC2IP, RBBP5, RNF20, RTF1, SUPT4H1
